Paper: PMC12858708
Gene lists read by software from the paper's tables and supplementary files (Rummagene). Names were converted to human gene symbols, whatever the organism studied; row order is not kept.

Column: 18_2025_6040_MOESM1_ESM.docx-1-Genes; 18_2025_6040_MOESM3_ESM.docx-1-Genes
Genes (7): BMP6, SERPINE2, ID1, GAPDH, ID2, PGF, ID3
